Paper: PMC13501908
Source: Rummagene, which extracts columns of genes from supplementary tables. Genes are given as human symbols even where the study used another organism, and not in the table's order.

Column: DataSheet1.pdf-0-Flowcytometry_markers
Genes (18): B3GAT1, CD226, CD4, CD69, CXCR6, EOMES, FCGR3B, KIR2DL1, KIR2DL3, KIR3DL1, KLRC1, KLRC2, KLRK1, LAMP1, LILRB1, NCAM1, NCR3, TBX21
